Paper: PMC5295612
Gene lists read by software from the paper's tables and supplementary files (Rummagene). Names were converted to human gene symbols, whatever the organism studied; row order is not kept.

Column: 693.nxml--Combination
Caption: Detailed sequences of probes used that are not provided in **Table 1**  Combination of probes used for FISH mappingC1C2C3C4C5C6C7C8C9C10C11
Genes (8): C12orf57, C2, C3, C4A, C5, C6, C7, C9
